Paper: PMC6407073
Source: Rummagene, which extracts columns of genes from supplementary tables. Genes are given as human symbols even where the study used another organism, and not in the table's order.

Column: main.nxml--Target
Caption: ileal mucosa were not affected (P > 0.05) by cereal type and PFA addition (**Table 9**)  Relative gene expression of tight junction proteins, toll like receptor(s), nuclear factor kappaB, mucin 2 and secretory immunoglobulin alpha in ileal and cecal mucosa of 42-day-old broilersWZO-1ZO-2CLDN1CLDN5OCLNTLR2TLR4NF-κBMUC2sIgA
Genes (8): CLDN1 CLDN5 GAPDH MUC2 OCLN TJP1 TLR2 TLR4

Column: main.nxml--Gene
Genes (7): CLDN1 CLDN5 MUC2 OCLN TJP1 TLR2 TLR4
